Source: Rummagene, which extracts columns of genes from supplementary tables. Genes are given as human symbols even where the study used another organism, and not in the table's order.

Genes (361): A2M ABCA13 ACRBP ADAM9 ADAMTS10 ADAMTS2 ADAMTS3 ADGRB2 ADGRG1 ADGRG2 ALDH1L2 ALOX5AP AMPD1 AMPH ANKRD22 ANKRD34B ANOS1 ANXA3 AP3B2 AQP7 AQP9 ARFGEF3 ARG1 ASPH ATP2C2 ATP9A B3GNT5 BASP1 BCL2A1 BCL6 BEND7 BMX BPI C1orf226 C5orf47 C7 C8G C8orf88 CA12 CABP4 CACNA1H CACNA2D2 CALHM1 CAMP CAPN13 CARD6 CARNS1 CASP5 CAV1 CCDC73 CCL4L1 CD177 CDC6 CDR2L CEACAM1 CEACAM6 CEACAM8 CEP19 CEP55 CES1 CFAP126 CHST8 CKAP2L CKAP4 CLDND2 CLEC4D CLEC5A CLIC3 CNTNAP3 CNTNAP3B COL13A1 COL17A1 COL6A2 CPE CR1 CRISP2 CRISP3 CRYBB3 CSDC2 CYP19A1 CYP1B1 CYSTM1 DACH1 DCC DDIAS DEFA3 DEGS2 DISP3 DLC1 DRC8 DUSP2 DYNLT5 EBF4 ECHDC3 EDNRB EMILIN1 ENHO ENTPD7 EPB41L4B EPHA2 ERBB2 ERG F5 FABP2 FAM124A FAM151B FAM20A FCAR FCER1G FCGR1A FCRL6 FGD4 FGF13 FIGN FKBP5 FLT3 FOLR3 FOXC1 GAA GADD45A GAS2L1 GGN GLB1L2 GLDC GLDN GNG10 GNLY GP9 GPR84 GRB10 GSC GSDMC GYG1 GZMH GZMM H2AC17 H2BC14 H2BC21 H3C10 H3C7 HBQ1 HGF HMMR HORMAD1 HP HPD HPGD HSPA4L HTRA1 IFI27 IHO1 IL10 IL18R1 IL18RAP IL1R2 IL9R INHBA INSC IRAK3 ITGA7 ITGA8 JCHAIN KCNA5 KCNG1 KCNK10 KCNMA1 KCNT1 KIF19 KL KLF5 KLHL2 KLRK1 KRT2 LCN2 LCNL1 LGALS9B LGR6 LIM2 LIPN LLGL2 LMNB1 LRRN1 LSMEM1 LTF LTK LY6G6C LYL1 LYVE1 MAB21L3 MANSC1 MAOB MAP2K6 MAP3K20 MAPK14 MARCHF1 MATK MCEMP1 MGAM MGST1 MIXL1 MMP2 MMP8 MMP9 MND1 MS4A3 MS4A4A MXRA8 MYO10 MYRF MZB1 NAIP NCAPG NDNF NDST3 NEBL NECAB1 NEK2 NFIL3 NKAIN2 NLRC4 NOG NOS1AP NOXO1 NPTX1 NRN1 NSG2 NYAP1 OLAH OLFM4 OLR1 OMG OOSP1 OR2B6 OR6N2 OR9A2 ORM1 OVCH1 PCOLCE2 PDE6H PDGFRB PDZD4 PFKFB2 PGD PGLYRP1 PIERCE2 PLAU PLBD1 PLSCR1 PNPLA1 PODN PPARG PRDM5 PRL PROK2 PROKR2 PRSS12 PSTPIP2 PTCRA PTGDS PTGFR PTGR1 PTPRN PYGL QPCT R3HDM4 RAI2 RCVRN RGL4 RNASE1 RNASE2 RNF208 RPH3A S100A12 S100A8 S100A9 S100P S1PR5 SAMD15 SAMSN1 SBK1 SCN11A SCN9A SCRG1 SCT SDC1 SELL SEMA4C SEMA6A SEPTIN1 SERPINB10 SERPINB2 SFRP1 SHOX2 SHROOM2 SIGLECL1 SIPA1L2 SLC1A3 SLC1A7 SLC26A8 SLC2A3 SLC37A3 SLC51A SLC67A1 SLC7A11 SLC8A1 SLC9A4 SLCO2B1 SLPI SMIM10 SMPDL3A SPINK8 SPON2 SRPK1 STAB2 STAC STOX2 SUCNR1 SULT1B1 SYN2 TCN1 TDRD9 TEAD3 TERB1 TGM5 TIMP3 TIPE3 TJP1 TLR5 TLR8 TMEM204 TMEM253 TMEM45A TMEM52B TMT1B TMTC1 TPST1 TRIM6 TSEN54 TSKU TSPOAP1 TTC16 TTYH3 UBE2J1 UCHL1 UGCG VIPR2 VNN1 VSIG4 VSTM2B WDFY3 WNT1 WNT10A WNT10B XKR3 ZAP70 ZDHHC19 ZFP92 ZNF215 ZNF438 ZNF608 ZNF683
Column: Table1.xlsx-ICH_vs_HTN_mRNA-Supplementary_Table_1_Consistently_differentially_Expressed_mRNAs_in_ICH_patients_compared_to_HTN_by_the_DESeq2_and_EdgeR_method_in_both_2_cohorts

Genes (524): ABCA13 ABI3 ACSL1 ADAM9 ADAMTS10 ADAMTS2 ADAMTS9 ADAMTSL2 ADGRB2 ADGRG1 ADGRG2 ADGRL1 AEBP1 AIM2 AJM1 AK4 ALDH1L2 ALOX5AP ALS2CL AMPH ANKRD22 ANKRD34B ANKRD62 ANKRD9 ANO9 ANOS1 ANXA3 AP3B2 AQP7 AQP9 ARFGEF3 ARG1 ARHGAP24 ARHGAP29 ARVCF ASIC1 ASPH ASPNAT ASTL ATP11B ATP1A3 ATP2C2 ATP6V1C1 ATP9A B3GALNT1 B3GALT1 B3GNT5 B3GNT7 BAIAP2L2 BAZ1A BCL2A1 BCL6 BCL9L BEND7 BICDL2 BIRC7 BMX BOK BPI BST1 BTBD17 C1QC C1orf226 C5orf47 C8G C8orf88 CA12 CA4 CABP4 CACNA1H CACNA1I CACNA2D2 CACNG6 CAMP CAPN13 CAPNS2 CARD6 CARMIL2 CARMIL3 CARNS1 CASP4 CASP5 CAV1 CC2D2B CCDC73 CCDC78 CD163 CD177 CD55 CD7 CD8B2 CDC42BPG CEACAM1 CEACAM6 CEACAM8 CELSR2 CEP19 CERCAM CES1 CFAP43 CFAP54 CKAP4 CLCF1 CLDND2 CLEC4D CLEC5A CLIC3 CNTNAP3 CNTNAP3B COL13A1 COL17A1 COL6A2 CPE CR1 CRB3 CREB5 CRISP2 CRISP3 CRYBB3 CSDC2 CSGALNACT2 CSTA CTSG CTTNBP2 CYP19A1 CYP1B1 CYSTM1 DAAM2 DACH1 DCAF4L1 DCC DDIAS DEFA1B DEFA3 DEFA4 DEGS2 DHRS3 DISP3 DLC1 DNAAF11 DNAH7 DOC2B DPYSL3 DRC8 DTX3 DUSP2 DUSP8 DYNLT5 EBF4 ECHDC3 EDNRB EEIG1 ENTPD7 ERBB2 ERG EVI2A EXOC6 EYS F5 FABP2 FAM124A FAM151B FAM178B FAM20A FAM222A FAR1 FBLN2 FBXL5 FCAR FCER1G FCGBP FCGR1A FGD4 FGF13 FGF22 FGFBP2 FIBCD1 FIGN FKBP10 FKBP5 FLT3 GADD45A GALNT14 GATA2 GCA GFPT2 GLDC GLDN GNG10 GNLY GPNMB GPR153 GPR160 GPR68 GPR84 GPRC5D GRB10 GYG1 GZMH GZMM H1-6 H2AC14 H2AC4 H3C7 HECW2 HGF HIP1R HORMAD1 HP HPGD HRK HSD17B13 HSPA4L HTR3A HTRA1 HTRA3 IDI1 IGF1 IL10 IL17C IL18R1 IL18RAP IL1R1 IL1R2 IL2RB IL34 INHBA INSC IRAK3 ITGA7 ITGA8 JAK2 JCHAIN KANK3 KCNE1 KCNG1 KCNMA1 KCNT1 KCP KIAA0825 KIF19 KIF1B KIR2DL1 KL KLF5 KLHDC7A KLHL2 KLHL33 KNDC1 KRT72 KRT73 LAG3 LAMC3 LAT LCN12 LCN2 LCNL1 LGALS9B LHX4 LILRA5 LIM2 LIN7A LIPN LLGL2 LMNB1 LPCAT2 LRFN2 LRFN3 LRRC70 LRRN1 LSMEM1 LTBP3 LTBP4 LTF LUM LY96 LYNX1 LYVE1 MAB21L3 MAK MANSC1 MAP2K6 MAP3K20 MAPK14 MATK MCEMP1 MCTP1 METTL9 MGAM MGST1 MIXL1 MKRN3 MLLT6 MMP19 MMP2 MMP23B MMP28 MMP8 MMP9 MNS1 MS4A4A MXRA8 MYO10 MYRF NAIP NAMPT NCR3 NDNF NDST3 NDUFB3 NEBL NECAB1 NEURL1 NFIL3 NKG7 NLGN2 NLRC4 NMNAT2 NOG NOS1AP NPIPA7 NQO2 NR2E1 NR4A1 NRG1 NRN1 NRXN2 NSG2 NSUN7 NTN5 NXPH4 NYAP1 OLAH OLFM4 OLR1 OMG OOSP1 OOSP2 OR2B6 ORM1 OSBPL5 OSBPL7 OVCH1 PAPPA2 PCBP4 PCOLCE2 PCSK9 PDE6H PDGFRB PDSS1 PDZD4 PFKFB2 PFKFB3 PGD PGLYRP1 PIP4P2 PLAU PLBD1 PLCH2 PLD4 PLEKHG4 PLEKHG5 PLLP PLSCR1 PLSCR2 PLXNA3 PNMA3 PNPLA1 PNPLA7 PODN PPARG PPFIA3 PPL PPP1R3B PRDM5 PRF1 PRL PROK2 PROKR2 PROM2 PRR22 PRR29 PRRG1 PRRT1 PRRT2 PRSS12 PRSS33 PRUNE2 PSTPIP2 PTGDR2 PTGDS PTGFR PTGR1 PYGL QPCT RAB11FIP5 RAB31 RALB RCVRN RGL4 RGPD2 RGS2 RIMS2 RNASE1 RNASE2 RPS6KL1 RTN4R S100A12 S100A8 S100A9 S100P S1PR5 SAMD10 SAMD15 SAMSN1 SARDH SBK1 SCN9A SCRG1 SCT SDC1 SDHAF3 SELL SEMA4C SEMA6A SEMG1 SERPINB10 SERPINB2 SFRP1 SGMS2 SH2D2A SHOX2 SIGIRR SIGLECL1 SIPA1L2 SKAP2 SLC12A3 SLC16A4 SLC1A3 SLC1A7 SLC26A8 SLC28A3 SLC29A2 SLC2A3 SLC37A3 SLC44A3 SLC45A1 SLC45A3 SLC4A3 SLC51A SLC5A2 SLC7A11 SLC8A1 SLC9A4 SLCO2B1 SLITRK4 SMIM10 SMPD3 SMPDL3A SPAG6 SPATC1 SPINK8 SPON2 SPTBN5 SRGAP1 SRPK1 SRXN1 ST6GALNAC3 STAB2 STEAP4 STK3 STOX2 SULT1B1 SYCP2 SYN2 TARM1 TBC1D8B TCN1 TDRD9 TEAD3 TEDC2 TENT5B TGFA TIPE3 TLE2 TLR1 TLR4 TLR5 TLR8 TMC8 TMEM204 TMEM253 TMEM52B TMT1B TMTC1 TNFAIP6 TNFRSF17 TPST1 TRIQK TSEN54 TSPAN2 TSPOAP1 TUBB4A TXN UBE2J1 UBXN2B UCHL1 UGCG UPK2 VNN1 VSIG4 VSTM2B WNT1 WNT10B ZAP70 ZDHHC19 ZFPM1 ZFR2 ZNF117 ZNF215 ZNF254 ZNF438 ZNF541 ZNF608
Column: Table1.xlsx-ICH_vs_CTRL_mRNA-Supplementary_Table_3_Consistently_differentially_Expressed_mRNAs_in_ICH_patients_compared_to_CTRLs_by_the_DESeq2_and_EdgeR_method_in_both_2_cohorts

Genes (164): ABCA13 ADAMTS2 ADAMTS3 ADGRG2 ALDH1A2 ALDH1L2 AMPD1 AMPH ANKRD34B ANOS1 ANXA3 AP3B2 ARFGEF3 ARG1 ASPH ATP2C2 ATP9A B3GNT5 BCL2A1 BMX BPI C1orf226 C5orf47 C8orf88 CA12 CACNA2D1 CAMP CAPN13 CD163 CD177 CEACAM6 CEACAM8 CFAP54 CKAP4 CLEC4D CLEC5A CNTNAP3 COL17A1 CR1 CRISP2 CRISP3 CTSG CYP1B1 CYSTM1 DAAM2 DACH1 DDIAS DEFA3 DEFA4 DLC1 DYNLT5 ECHDC3 ENTPD7 EPB41L4B ERFE ERG F5 FABP2 FIGN FLT3 FN1 GADD45A GALNT14 GLDN GPR84 GRB10 GYG1 H2AC17 HGF HP HSPA4L HTRA1 HTRA3 IL10 IL18R1 IL1R2 INHBA INSC ITGA7 ITGA9 KCNE1 KCNMA1 KL LCN2 LRRN1 LSMEM1 LTF LY6G6C LYVE1 MAB21L3 MANSC1 MAOB MCEMP1 MGAM MGST1 MMP8 MMP9 MPO MS4A4A MYO10 NAIP NDNF NEBL NECAB1 NLRC4 NOS1AP NSG2 OLAH OLFM4 OLR1 OR9A2 OVCH1 PAX3 PCOLCE2 PCSK9 PDE6H PFKFB2 PFKFB3 PGLYRP1 PLAU PLBD1 PPARG PPARGC1A PROK2 PTGFR PTGR1 PYGL RAB13 S100A12 S100A8 SCN9A SCRG1 SDC1 SEMA6A SERPINB10 SH3PXD2B SHOX2 SHROOM4 SLC1A3 SLC2A3 SLC51A SLC7A11 SLCO2B1 SMPDL3A SRGAP1 STAB2 STOX2 SULT1B1 SYN2 TCN1 TDRD9 TLR5 TM4SF1 TMEM45A TMEM52B TMT1B TPST1 UGCG VEPH1 VNN1 VSIG4 XKR3 ZDHHC19 ZNF608
Column: Table1.xlsx-ICH_vs_IS_mRNA-Supplementary_Table_5_Consistently_differentially_Expressed_mRNAs_in_ICH_patients_compared_to_IS_patients_by_the_DESeq2_and_EdgeR_method_in_both_2_cohorts

Genes (73): ANKRD34B ANXA3 AP3B2 ARG1 ASPH ATP2C2 ATP9A B3GNT5 BCL2A1 BMX C1orf226 CAMP CD177 CEACAM6 CEACAM8 CKAP4 CLEC4D CLEC5A CNTNAP3 CR1 CRISP3 CYP1B1 CYSTM1 DACH1 DDIAS DEFA3 DLC1 ENTPD7 F5 GADD45A GPR84 GRB10 GYG1 HGF HP IL1R2 ITGA7 KL LCN2 LRRN1 LSMEM1 LYVE1 MAB21L3 MCEMP1 MMP8 MMP9 NAIP NECAB1 NLRC4 NOS1AP OLR1 PFKFB2 PGLYRP1 PLBD1 PPARG PROK2 PTGFR PYGL S100A12 S100A8 SCN9A SLC1A3 SLC2A3 SLC51A SMPDL3A SULT1B1 TCN1 TDRD9 TLR5 TMT1B UGCG VNN1 ZDHHC19
Column: Table1.xlsx-Supplementary_Table_7-Unnamed_1

Paper: PMC11392791
